Source: Rummagene, which extracts columns of genes from supplementary tables. Genes are given as human symbols even where the study used another organism, and not in the table's order.

Genes (562): SURF6, TOMM22, SGPL1, RPS11, UGGT1, PGAM5, PDCL, CHD8, RPS3, NUDC, IPO7, CCT2, RPL23, MTMR6, CSE1L, PSMD4, KIF2A, PES1, COXFA4, ANO10, ARL3, RPS26, VANGL1, HSP90AB1, GPAT4, DEK, SLC7A5, NUMA1, SRRM1, MCL1, CPNE8, FTSJ3, TMF1, IKBIP, EPB41L2, PARP1, PIP5K1A, STK38, TRIP11, DHCR7, RPS2, TMCO1, YTHDF2, C11orf98, TRMT10C, TUBB4B, SEC61B, SERBP1, AHNAK, HM13, H4C1, RPS3A, PHF6, ACBD3, DVL2, TTK, STX5, PRDX3, GEMIN5, TMEM135, VDAC2, PRPS1, DDX27, SLC38A2, MYH9, LUC7L3, RPL27, SNX1, ZCCHC17, RRBP1, THOC2, SUGT1, KNOP1, AKAP1, HNRNPA1, NAT10, KTN1, NSDHL, LBR, CHMP4B, SNRPA1, MTCH2, LRPPRC, SLC4A7, RPS9, EXOC3, FLNA, SLC6A9, TRAP1, SLC6A8, TMEM87A, NUCLEOLIN, RABL6, PRC1, RANBP3, NSFL1C, CD99, ITSN2, RPL24, CCDC59, GPATCH4, SYAP1, UBTF, H2AC14, NOC2L, PRAF2, RRP1B, AUP1, RPS12, GTPBP4, GPAM, USP9X, MTDH, KPNB1, SCAMP3, GTF2H1, CRK, ESPL1, TOMM70, NUMBL, RPL10, RPS13, RPL29, DNAJC1, TLN1, RPL13, MRPL34, SEC22B, FRG1, TBL2, DDX3X, RDX, CDK5RAP3, PAICS, RPL6, SMC4, TCERG1, RSBN1L, BPNT1, SNX2, ELAC2, FAR1, MAP4K4, GGT7, SLK, UTRN, SRPRB, RPS18, SEPTIN7, TMEM109, EPB41L3, MCCC1, RPS29, TECR, FANCD2, RACK1, GAPDH, UPF2, SLC16A1, USP14, FASN, EHBP1, TMPO, UBE2J1, PCBP2, EZR, PKM, NOC3L, CANX, RPS24, NOL7, LNPK, SEC16A, UFL1, RAB6A, PPFIA1, SCAMP1, NPLOC4, EPB41L5, PFN1, DDX47, TMA16, FARSA, RPL38, MAP4, FKBP8, SRP72, MARCKSL1, UPF3B, RIF1, RPS27, RPL28, PRDX1, DNAJC7, RPL7, CKB, IFIT5, SNRNP200, EIF4A1, ESYT2, PABPC1, PPIG, RPL15, PDIA4, CDV3, PRKAR2A, CHML, NME2, SMARCA4, SF1, MRPS12, TFRC, RPAP3, MTX3, ATPAF1, RPL35, SH3GL1, HNRNPK, TFAM, GULP1, XRN1, SLC25A13, LDHA, IRS4, RAN, STEEP1, SLC12A2, MYBBP1A, RPL23A, TDRKH, RANGAP1, RPS27A, LETM1, PDZD8, STRAP, SRPRA, GNL2, SPART, HNRNPH1, SRP9, PRPF3, SLC38A1, GOLGB1, SLC39A10, PEX13, WDR3, SLC25A1, MAVS, LMAN1, GNL3, PCCA, DYNC2I2, MCM3, STIM1, NOM1, RAB5A, RPS27L, MTARC2, EIF4B, SDAD1, TXN, RPL37A, GCN1, SLC30A9, FKBP4, RPS15A, LDHB, DNM1L, COPG2, RBMX2, RBM28, UBAP2L, HSPD1, IGF2R, SMPD4, WFS1, CLINT1, RPL17, LYPLA2, MRPL14, NRDE2, NOP16, ALDH18A1, HSP90AA1, PHGDH, ARHGAP1, MFF, JPH1, RRP1, STMN2, NACA, ESYT1, HSP90B1, RABL3, CKAP2, IMMT, RPS14, GOLGA4, IPO5, RPL11, POR, TEX264, MIEF1, MICU1, GNL3L, LRBA, SBF1, PGRMC1, RPL32, RPL8, PLEKHF1, GORASP2, CCT4, SLC25A11, FEN1, RIOK1, EEFSEC, LTV1, STMN1, PGRMC2, RRP12, TMEM33, PPIA, NECTIN2, MED1, RPL36A, GOLGA5, PRKDC, SPAG9, RPL12, ST13, TBC1D10B, SAR1B, RPS8, TTC28, VAPB, EIF4H, RPL26L1, TPR, EXD2, PRPF6, TXLNA, TMEM214, DIMT1, EPS15L1, C1orf35, STIP1, TTC1, EBNA1BP2, RCC2, SEC61A1, PEX14, TOR1AIP1, HDLBP, H1-10, CCT6A, HMOX2, PLS3, RPL36, CDC42BPA, TUBB, PCBP1, AGTPBP1, RPL3, SPCS2, NPM1, EIF2B4, GIGYF2, CIP2A, CTTN, HACD3, PTPN1, ELOA, TUBA1B, LRRC57, TIPRL, SEC62, TAGLN2, CTPS1, RANBP1, LUC7L2, RPL34, VAMP3, FUNDC2, ENO1, TOMM20, VDAC3, OAT, CHCHD3, PCNP, HSPA6, RPS5, VCL, WIPI2, CISD1, SLC6A15, GOLGA3, H1-5, XPOT, H1-0, NOP58, RPSA, NOP56, NUMB, RAB11FIP1, TMX1, H1-4, TJP1, GARRE1, PHB2, XRCC6, RBM39, USP30, SON, CLCC1, DDX17, HSPA9, MTX2, VPS13A, LYAR, MARCKS, SNX9, TCOF1, PPIB, CYB5R3, HCFC1, FAU, HBS1L, STX8, SEC63, VAPA, CCT3, CSNK2A2, EEF1G, ARCN1, RAB10, TP53I11, RUVBL1, VANGL2, G3BP1, EIF5A, WDR44, TUBA1A, SSR1, METTL13, BSG, DHCR24, PDCD5, PDLIM5, CCT5, NONO, RAI14, CXADR, TCP1, RPS4X, RPL36AL, RPS16, PEX11B, MYO9B, CPT1A, POLD3, RPL4, RPS20, RPL22, PDIA6, HNRNPA2B1, RPS17, CKAP4, PRPF40A, EPRS1, MIA3, FHL1, TUT4, HELLS, EMD, CCT8, DDX5, STX12, AHCYL1, NAP1L4, PRUNE1, TUFM, NASP, DHX15, SND1, RPL7A, SRP68, RPL21, WARS1, CCDC47, RPLP0, EIF5B, LRRFIP1, NUCKS1, PRPF8, XPO1, HK1, FAF2, RPS6, SAP30BP, ARL6IP5, HNRNPD, H3C1, ATP5PO, DHRS7, UNC45A, TIMM50, SRRM2, RPS23, RPS25, HSPA5, LRRC59, SLC25A3, CNOT1, UTP20, DDX18, EMC8, TBC1D15, STT3B, EIF4G1, OCIAD1, MRE11, PC, RPL19, SLC5A3, RPL26, SNAP23, NCK1, PDLIM1, POLR1E, HSPA8, YKT6, RTN4, UBXN4, FAM114A2, ATP5F1A, SLC19A1, PRDX6, SNAP29, RPL18, HSPA1B, UACA, GAPVD1, NAP1L1, JUN, TOP1, EIF5, PREB, RPL27A, KPNA2, RARS1, RHOT2, EEF2, PAPOLA, BCAP31, CNN3, RPN1, RPS19, RAP2C, RAB7A, CDKAL1, ZC3HAV1
Column: elife-45916-supp3.xlsx-BirA-Gene_Name
Caption: and sixteen other GTPases (background). Known Rab5 effectors are marked red. Values are in **Supplementary file 3**  Volcano plot data from mass spectral peak intensities from MitoID with GTPases of the Rab family.For each Rab form indicated in the tabs, the LFQ intensities of every protein found in at least two of the triplicates was compared to the values obtained with the GDP forms of all GTPases by using the Perseus platform. The difference, expressed as log2 of the ratio, and the P-value for the significance of the difference are shown, with these being used to generate the volcano plots shown in the figures. Also shown are the WD score for each interaction as obtained from analysis of spectral counts. Excel (.xlsx) file

Genes (969): RPL17, BICD2, ARHGAP1, DDX10, RPAP3, CYLD, CNN3, RPL13, SPICE1, PTDSS1, SLK, CLCC1, NUDT5, SRPRB, SPAG5, AKAP10, TBC1D2B, TSC1, RPL21, GOLGA2, RSBN1L, HK1, MIGA1, YEATS2, TCERG1, GRIPAP1, RPS15A, LAS1L, MAGED1, RPS5, CISD2, ARFGEF3, RAB10, MTMR6, PDLIM5, NSA2, PICK1, PDLIM1, TBC1D9B, RNF123, TRIM9, FHIP2A, SALL2, VPS13B, NKAP, STK39, NF1, ATP5F1A, PICALM, SPOUT1, RPS20, MTFR2, RPL6, NISCH, HNRNPA2B1, DNM1L, RPL26, MTARC2, RPS8, MSH6, SEPTIN7, SEC23IP, ACACA, CROCC, GOLGB1, JUP, GPAM, LARP4, C1orf35, UBE2J1, RAB1A, SAR1B, SMCR8, MTCH1, ATXN2L, ANKS1A, PIBF1, PFN1, SRP68, ITGB6, PHF8, CHD7, H1-4, FAR1, CCDC88A, ARFGAP1, FANCD2, SGO2, MICAL3, CLINT1, SUCLG1, RPL37A, ZBTB33, LIMD1, RAN, CENPE, ERCC4, MTERF1, UTRN, ATG2B, TNIK, ESYT2, TAF1C, KEAP1, NPM1, RABEP1, ARHGAP35, PEX11B, RAD50, GULP1, N4BP1, CPSF6, PRDX3, NOP58, EIF2AK3, TRIO, C2CD5, STMN1, CORO7, SLIT2, OPTN, USO1, H1-0, ARMC10, PLA2G4A, PLEKHF1, MYO10, RPS2, ATP5F1B, TECR, CIAPIN1, DDX24, ZC3HAV1, EIF5B, SNAP29, LTV1, CWF19L2, CAAP1, IRS4, ZC3H11A, RPL18, TOMM20, RBM27, RPS26, CYB5R1, PEX19, STX5, PEAK1, TTC28, AMOT, ANXA2, AKAP13, VPS51, PALD1, SMAP2, GNL2, UACA, CTTN, CBL, CRK, CEP350, GART, DPYSL4, CCT8, EXOC4, PRR11, RAB11FIP1, RTN4, PRKAR2A, PNPLA6, SF1, MARCKSL1, VDAC2, MLX, MDN1, VAMP7, TTK, TANC2, TANC1, RPS27, EPB41L3, ERC1, LEMD3, CRYBG3, BCOR, C11orf98, EIF4G3, AARS1, MARCKS, PCBP1, NAV1, TSC2, CPSF3, SLC6A15, UBE2O, AGK, ATPAF1, AGFG1, PLD6, CIP2A, PEX13, VPS13D, DHX16, ZCCHC17, PGRMC2, CT45A2, TAOK2, DHCR7, MIEF1, MYO1E, LRPPRC, PES1, GAK, EXOC5, SYNJ1, CSDE1, LDHA, FAM114A2, ADD1, PIK3R4, RPL27, RHOT2, NT5C3A, CHERP, NACA, COXFA4, MRPS12, HSPA4, TAB2, EHBP1, RPL7, TEX2, ALDH3A2, SNX1, PDAP1, TLN1, TCOF1, ECD, WWOX, CHML, PABPC1, ZMYM1, ZNF512, ALMS1, TXNL1, TMA16, ANXA1, CEP55, SYNE2, SPDL1, LRRC59, USP15, SH3GL1, LBR, RAPGEF6, RPL24, TIPRL, AVL9, TTC1, PEX3, WDR77, SLC25A6, TMPO, PSMC5, ARFIP2, VPS13A, RPL11, SNX17, PIK3C2A, WDR11, TMX1, SPAG9, SNX29, TUBB4B, ACACB, CSTPP1, LDHB, TCP1, DOCK7, EFHD2, RPS16, CORO1B, DVL1, EIF3B, SRP9, HBS1L, GCC1, LYAR, SCRIB, FASN, MICU1, RPL8, HSPA8, SSR1, SNRNP200, DSG2, PRUNE1, RPL36A, MTARC1, UBXN4, AHCTF1, TBC1D4, RAB11B, REPS1, SLC25A3, COPA, ALDH1L2, FANCI, ARMCX3, PPIA, CKB, USP33, VAMP3, PEX14, NRDE2, FLNC, DCD, ARF1, MCAM, FAM91A1, TMCC1, RAI14, HNRNPA1, H1-2, ANKLE2, ARCN1, MTHFD1L, HSP90AB1, RPL27A, AAK1, SPART, NUP155, EPRS1, UBAP2L, GPATCH4, RPS3A, CHMP2B, RPL23, AURKAIP1, TBC1D15, MACF1, MYH9, PPIG, CSE1L, PHB2, PCBP2, GTF3C2, CCDC43, ABCF1, ROCK2, LTN1, GALK1, HSPA6, CYB5R3, XPO5, RASAL2, DHX29, RPL22, TAGLN2, MED1, FNDC3A, ZYX, CEP250, PDXDC1, KDM3B, XPOT, WIPI2, RAP2C, VAPA, FERMT2, GDAP1, FRG1, MCL1, RPL5, NUCLEOLIN, RPL36, RAB29, MTR, GBF1, PRDM10, RNASEL, KIF7, SSRP1, EIF5, EPS15, RIF1, IRAK1, CDK5RAP3, GEMIN5, NCK1, PBXIP1, PEX1, BBX, XPO1, MRE11, RAPGEF2, LRTM3, CHD4, ARFGEF2, MAGED2, NUP153, AFG3L2, RPL36AL, TUBB, MYBBP1A, BOP1, CYB5B, CEP152, STAU1, MYO5A, STMN2, PRP4K, ARL1, SEC24B, VCL, TGM3, RPS19, RANBP1, NEK4, RANBP3, EZR, SPRR3, KIF16B, FMNL3, DTWD2, LUC7L3, SRPRA, DGKE, UBE2M, STAMBPL1, PHGDH, CEP290, IRS2, DNAJA2, CNTROB, RRP1B, UNC45A, ICA1, SLC7A5, RPL23A, RAB11FIP2, NUMA1, KIF14, RPS23, RUFY3, ZNF281, SYNE1, TTC3, HSP90B1, UBE4A, CEP78, ANKHD1, RAB2A, LETM1, CPT1A, GPRIN1, RAPH1, DDX27, RAB11FIP5, EIF4G1, TOR1AIP1, SLC30A6, C9orf72, EIF4ENIF1, ARGLU1, ATAD3A, ASCC3, INPP5F, MAP4K4, SDAD1, SNAP47, PARP1, DENND4C, UNC5B, DDX47, EIF5A, KIF5B, NUMBL, MIF, PIK3C2B, AGAP1, DBNL, EIF4H, FAM184A, RPS9, COIL, VPS54, RPL19, FUNDC2, TRIP11, GPATCH8, PLS3, RPS6, ABCD3, MAP7D3, GARRE1, TACC3, NUP214, YKT6, LPCAT1, CYP51A1, AKAP12, USP30, RPL26L1, RNF213, SEMA4C, PTPN1, SH3PXD2B, ELOA, AP3D1, TIMM50, SLC25A46, TOMM70, RPS7, SLC25A1, STIM2, SYAP1, YTHDC2, H3C1, LUC7L2, GBA2, HSPH1, PKN2, EXOC2, FAF2, MUC19, TXN, RRBP1, OSBPL8, USP9X, TTF1, NAT10, HAUS6, RPS14, SNRPE, ATP5F1C, SLC12A2, CKAP4, IPO9, XIAP, NCAPG2, HUWE1, HELZ, METTL13, EPB41L2, FHL1, CAD, LONP1, RPS3, RPL37, ARL6IP4, CISD1, LRRC57, PSMD4, OAT, SGPL1, C1orf198, PHF6, ZC3H7A, SCYL1, CACYBP, U2SURP, GTPBP4, ARPIN, EPS15L1, SLC25A5, SNX2, RPS11, ACSL3, TNRC6B, HEATR5B, NOM1, PRKCD, SRRM1, ACAT1, NME2, SNX4, ST13, SLC25A13, AGTPBP1, ARFIP1, ITGB1, PRDX6, IGF2R, PHLDB2, YWHAE, KTN1, SEC61B, PREB, BUB1B, PPFIA1, KNOP1, EEA1, TMF1, ACSL4, RABL3, NOC3L, POLR2A, DNAJC7, HEATR3, COG1, RBSN, RAB33B, RAB7A, EEF2, RBM26, SASS6, TOP1, XRN1, ERCC6L, HACL2, RPS24, OBSL1, RPL28, RPS27A, ESPL1, CNN2, GPRASP2, TUT4, RBMX2, BRAP, HNRNPK, ARHGAP31, NBR1, PTK2, PRPF8, ANKRD17, RPL29, TOMM22, PRPS1, ATXN2, MCCC1, STK38, VCP, FARSA, NAP1L1, CFAP36, MFF, NDE1, BICD1, DAXX, INPP5B, ASNS, GOLGA3, RANGAP1, TUFM, PDLIM4, JPH1, U2AF1, VCPIP1, GOLPH3, CHD8, COG4, GOLPH3L, RPS29, LRRFIP1, RPS18, HSPA5, BLZF1, RANBP2, DNA2, SEC24A, PDCL, EXD2, COPG2, BNIP3, HLCS, DIAPH2, ANKRD11, PCNT, RALGAPA1, HK2, HNRNPU, NDUFAF4, CTPS1, CENPF, CHMP4B, RACK1, CHMP7, GTF2H1, GIGYF2, PCNA, GCN1, DSC2, CHMP5, MRPL34, CEP170, SMAP1, MTX2, APC, OSBPL6, RUFY2, TP53BP2, CBARP, HSPA1B, HNRNPH1, AFDN, RRP1, MACO1, BAX, CNOT1, SERBP1, TIMMDC1, TUBA1B, LARP1, DSP, GOLGA4, ZBTB1, BCAS3, SMG7, RUVBL1, ELP4, SYCP1, FTSJ3, CCDC186, PRPF40A, TPD52L2, FAM114A1, UBAP2, WARS1, RPS13, AP2B1, GAPVD1, RPL4, PRSS3, DEK, MTX3, PRRC2C, NOP56, NUMB, SLC4A7, BCL2L13, RRP12, NUDC, CFL1, POLR2B, EXOC3, TDRKH, MAVS, RAC1, NONO, MAP4, RAB3GAP1, HCFC1, RIOK1, GCC2, RPL32, NAP1L4, MICU2, UTP20, RUFY1, KIF11, AKAP1, POLD1, FAU, HDLBP, DDX18, PPP1R37, MYO9A, ASS1, LYZ, AIFM1, SH3RF1, TBC1D25, NKAPD1, EPB41L5, SON, GORASP2, DENND5A, CRKL, CBR1, FAM135A, RABL6, SRRM2, RAB3GAP2, PTRH2, MYCBP2, KPNB1, APBB1, RPS27L, MTHFD1, H1-5, MCCC2, SLITRK5, PPP1CC, CTNND1, RABGAP1, PIKFYVE, IPO5, SNX9, VAPB, PTPN13, IMMT, CALD1, YTHDF2, PAPOLA, DDX3X, EIF4A1, CCT4, FKBP8, HSPA4L, BCR, SBF1, PDLIM7, SCYL2, PCCA, PTPN23, MAOA, DDX17, PLIN3, PYCR1, DST, MYO9B, AHNAK, ZNF598, RPS25, IARS2, TBR1, FKBP4, HNRNPD, TOX4, KPNA2, CC2D1A, PRPF6, CKAP5, ACBD5, JAK1, MRPL14, NCAPD3, TBL2, EGLN1, DYNC2I1, AKAP17A, NDC80, BSDC1, TPR, SEC16A, OCRL, ARHGAP21, SNX16, AKAP9, HSPE1, PDZD8, STAT3, PCNP, HACD3, SH3D19, EIF4B, RPS17, AHSA1, TXLNA, TBC1D16, DHX15, TACC1, USP10, TMEM109, CDC37, ENO1, ARL6IP5, PRDX1, ATP2A2, MTFR1L, RPL34, PPIB, DVL2, RPLP0, ROCK1, RALBP1, MCM3, SURF6, DDX52, PCCB, SEPTIN9, RPL38, DENND5B, PIP5K1A, ARFGAP3, LMAN1, UBN1, SEC62, AHNAK2, IFIT5, SLU7, ABCF2, THOC2, DDX54, ANK3, SUGT1, ACBD3, SND1, IPO7, HSP90AA1, ACTG1, ANKRD26, WDR6, SLC30A1, GOLGA5, MTFR1, RPL10, NCKIPSD, PI4KA, SMC1A, PRKDC, RPL3, PAICS, WDR41, DDRGK1, MIA3, EMD, CDC42BPA, RAB21, GNL3, CCDC47, PI4KB, UNC13B, NOP16, DVL3, ATP1A1, NCAPG, KIF15, AGAP3, DLG1, MDH2, CLEC16A, TBC1D10B, OCIAD1, OSBPL3, C17orf75, KNL1, HSPD1, OGT, MRTFB, LRBA, HSPA9, EIF4G2, CD2AP, PLEKHG4, GAPDH, H1-10, VPS13C, ESYT1, FLNA, PLEKHA1, CCDC59, STIM1, TUBA1A, RPL35, SF3B1, RPS12, WDR44, GNL3L, ALDOA, RAB6A, RPSA, USP32, MTDH, RPS4X, RBFA, TANGO6, STEEP1, ATAD1, SMC4, ALDH1B1, MAP1B, PC, RPL7A, LYPLA2, MYO6, CDCA3
Column: elife-45916-supp3.xlsx-Rab2_QL-Gene_NAME

Genes (945): GAPVD1, BUB1B, ESYT2, CEMIP2, RPS19, DSG2, DNA2, TXN, BNIP3L, ZNF281, IDH2, CNN2, CTTN, XPO5, DLG1, RPL36A, YKT6, SYAP1, PDIA3, RPS11, COPG2, SERBP1, EIF2B4, LARP4B, LTN1, SLC4A7, LRRC57, ST13, TBC1D10B, PRRC2C, MTX3, SBF1, ACACA, ATAD3A, RRP1B, SH3RF1, RASAL2, PABPC1, TLN1, SCFD1, PLEKHG4, PLS3, TUBA1A, DYNC2I1, SEC23IP, TMX1, AMOT, CASKIN2, RAD50, PARP1, PKM, CYB5B, DHX29, RPS9, SLITRK5, DDX17, NUDC, DNM1L, VPS13B, DOCK7, PRKCH, JPH1, C1orf35, DDX18, WDR77, TANC1, RABL6, RTN4, VAMP3, LRRFIP1, OSBPL3, ATPAF1, CDKAL1, SPART, RPL11, PHACTR4, GORASP2, BSG, ARHGAP35, SOS1, LEMD3, NSDHL, C2CD5, VPS13C, ARMC10, CCDC59, GOLGA5, SEC63, ELAC2, RAPH1, RPL29, TMEM87A, RPL26L1, RANBP1, PRDX4, CHML, RAPGEF6, XPO1, CIAPIN1, NRDE2, TBC1D15, SRPRA, ALDH3A2, CPT1A, DSP, EXOC2, RPL27, SSR1, CNTRL, MICU2, TES, HCFC1, NUMB, DPYSL4, RPL18, HELZ, PLCH1, KNOP1, NDC1, CIP2A, EMSY, MTARC1, MICU1, RAB1A, KDM3B, PNPLA6, CLEC16A, RAB10, MAP7D3, NUP153, UNC13B, BRCA2, WIPI2, EPS15L1, STAT3, EIF4G1, EXOC4, ELOA, RAB7A, CCT8, THOC2, WDR6, BTAF1, FAM114A1, CYB5R3, METTL13, TRIP11, PGK1, EP400, H1-5, TCOF1, EIF3A, GNL3, LETM1, CNP, AKAP13, GPATCH4, ZCCHC17, FBXL4, GEMIN5, NSFL1C, ZBTB1, ANKS1A, MYBBP1A, RAN, PDLIM7, WDR44, MYO1E, UNC5B, SLFN11, GART, CCDC88A, BBX, AP2B1, ROCK2, SMAP1, CEP78, TYK2, DST, PPIA, PKN2, NOP16, PDLIM1, TBL2, TTC1, SLIT2, MPRIP, EPB41, STEEP1, C9orf72, TEX2, TSC1, UPF1, GAPDH, MYO9A, GRK2, PTPN1, SPICE1, WDR11, PRKAR2A, XIAP, RRBP1, SLK, RAP2C, CHD6, TUFM, CEP170, OGT, ACAT1, MRTFB, EXOC1, SURF6, PHF8, MRPL34, AGAP3, ARF1, U2SURP, SF1, EEF1G, NME1, NUCLEOLIN, NAP1L1, WASHC2A, TNRC6B, RAB21, TRIM9, TNIK, OSBPL11, SLC12A2, HSPA6, ARFIP2, EMD, PPIB, CHMP5, TIMMDC1, IGF2R, MTCH1, COPA, CKAP4, ERC1, CPSF3, RANBP3, SLU7, ALMS1, TFRC, GCC2, VPS13A, EPRS1, AIFM1, DIS3, MTDH, AURKAIP1, CSE1L, SPAG5, RAB11FIP2, SNAP47, PDCL, TP53BP2, RNF213, RBM26, MTHFD1L, SND1, SRP9, AFG3L2, XPOT, SPAG9, ANXA2, NACA, RPS25, SNX9, PEX11B, RUVBL1, ARHGEF40, PICALM, G3BP1, GNL2, GIGYF2, RRP1, RANBP2, MSH6, EIF4B, PLEKHF1, OCIAD1, DDX52, CEP350, LRPPRC, DDX54, H1-4, NAP1L4, ACACB, UBE4A, SEC24B, CHMP2B, MTX2, RPS24, TBC1D2B, RPL23A, ARHGAP21, IRAK1, CALD1, TAOK1, VPS51, VPS13D, ZMYM1, SRP68, RAB11FIP1, PHGDH, EIF3G, ARPIN, PLEKHA1, USO1, SDAD1, SYCP1, SYNE1, HSPA9, RIOK1, RAB2A, KIF14, PRPF40A, HMOX2, NUMA1, MYO5A, LBR, MAVS, RNF214, SCAMP1, TOMM22, SMC4, HSPA1B, EEF2, CHMP4B, CAMSAP2, ANKRD17, ITSN2, NOM1, RPS27, SLC30A1, RPS4X, AKAP9, IMMT, AKAP17A, IRS2, CISD1, DENND4C, CEPT1, PTRH2, CISD2, MLX, SLC1A5, RSBN1L, FAM114A2, MAGED1, ZNF598, FANCI, TTF1, MYO9B, RPAP3, CAMLG, WARS1, RPS5, MTERF1, MACO1, FAM91A1, DDX41, GDAP1, MAP4K4, RPS8, CHD8, SEC16A, SLC25A1, ATXN2L, VAPA, MAGED2, PDIA6, FLNA, HNRNPD, MCM3, TBC1D25, GPRIN1, NECTIN2, MCAM, MCL1, EPS15, STAT1, STBD1, EZR, AFDN, RPS27L, PHKA1, EXOC3, RALGAPA1, PCNT, NOC3L, SGO2, PIP, PRKDC, NCAPH, PEX19, DNMBP, WDR41, EFHD2, LRBA, ELP4, NME2, PDZD8, CD2AP, DVL3, STMN2, RPS23, STMN1, RARS1, MARCKS, HSPH1, NAA50, AP3D1, SLC7A5, FAU, YEATS2, MAP1B, PRP4K, PHF6, CWF19L2, SLC25A6, PGRMC2, PFN1, MTFR1, ARFGAP1, ARCN1, ANKRD26, FRG1, CKB, DHX16, NAT10, MTHFD1, UBAP2L, INPP5F, LMAN1, SH3PXD2B, PLA2G4A, MACF1, KPNA2, AGAP1, HSP90B1, TXNL1, SLC25A3, NCAPD3, DVL1, EHBP1, STX5, RPL3, SNX4, TECR, CHD7, SH3GL1, SGPL1, CRKL, MCCC1, PCBP2, SEC61B, GGA3, ETFA, STRAP, RPL24, TRIO, RAPGEF2, FMNL3, ASCC3, PPFIA1, RPL14, LYAR, USP33, HSP90AA1, WNK1, DMD, UBAP2, UBE2O, RNASEL, KPNB1, NOP58, CNOT1, CLINT1, RPS20, LRRC40, UTP20, DNAJB1, OLA1, RAB11B, FAF2, CRK, AHSA1, ACBD5, RBM25, DBNL, MTR, RPL37A, TPD52L2, SMAP2, BAX, RPL13, GULP1, PI4KA, C11orf98, GCN1, MTMR6, PRR11, PES1, MDN1, TMPO, PDLIM5, RPL27A, ADD1, MYO19, SNX1, SRP72, EIF4A1, RPSA, SON, RPL32, ACSL4, NKAP, PAICS, USP10, GOLGB1, RPL21, BCR, BCL2L13, FUNDC2, KIF7, CSTPP1, SRRM1, HNRNPK, TBR1, NCOR1, GOLGA2, STIM2, RPL7A, FTSJ3, TOP1, UBXN4, CTNND1, SMG7, CNN3, AKAP1, ITGB1, RPS6, CD99, ABCC5, MYO10, IPO7, RPL35, RPS13, DVL2, VWA8, CHMP7, ZC3H11A, CDC37, RPL36AL, EIF4ENIF1, VDAC1, GALK1, ANKRD11, EPB41L5, DEK, UFL1, EGLN1, GTPBP4, MTFR1L, PIP5K1A, AKAP12, PEX14, LARP1, TAGLN2, PCCB, TACC1, PDXDC1, TCP1, SSRP1, PRXL2A, SRRM2, CACYBP, ABCF2, FASN, NKAPD1, ESYT1, PEX1, OSBPL8, TAOK2, AHNAK, HSP90AB1, CDK11B, NCK1, HAUS6, ATP2A2, RPL36, SLC1A3, MYH9, TOR1AIP1, GPAT4, RPL38, SAR1B, CAD, STK38, BCAP31, SNX2, LLGL1, PRSS3, HELLS, RRP12, HSPA5, KIF5B, ARRB2, MYCBP2, PRDM10, PEX13, AUP1, VCL, BCOR, MTARC2, PAPOLA, NUP155, ELP1, USP30, BCAS3, NSA2, NOP56, RPS18, FERMT2, MRE11, LPCAT1, SCYL1, LAS1L, TUBA1B, IPO9, SYNJ2, BRAP, EIF5B, SEC24A, STIM1, PLIN3, CHD4, DLGAP5, APBB1, FLNB, MAOA, PEX3, EXD2, UBE2M, EGFR, CENPE, TMA16, UNC45A, H1-0, CYB5R1, BPNT1, TMF1, AHNAK2, CLMN, AVL9, MED1, EIF4H, TMEM33, DHX15, RPL37, SMC1A, CDC42BPA, HSPA8, CCDC47, TPR, MIGA1, ARMCX3, AASDHPPT, OSBPL6, ATP2B1, TBC1D4, ATXN2, SLC12A7, LTV1, RPL23, RPL8, RHOT2, RPS15A, TACC3, CPD, RAB11FIP5, RBFA, KIDINS220, RAI14, DGKE, TUBB, RPL26, SEMA4C, DNAJA2, FHOD1, TOMM70, CKAP5, ROCK1, RPL10, DHCR7, XRN1, DSC2, STIP1, ECD, SCYL2, ARHGEF12, FANCD2, USP15, POLR2A, BNIP3, SNAP29, IPO5, EPB41L2, ACSL3, RALBP1, CANX, NBR1, PRDX1, CT45A2, SLC3A2, ARFGAP3, EIF4G2, TOX4, KTN1, ANKHD1, RHOT1, SF3B1, CENPF, CCDC43, PRKCD, RACK1, ARL6IP4, RPS27A, TEX264, SAP30BP, IARS2, SMCR8, DNAJB6, PCCA, FKBP8, AGTPBP1, SLC33A1, UTRN, LYPLA2, ANKRD50, HK1, PRDX3, MTFR2, CBARP, RPL19, TMEM135, HDLBP, POLR2B, RBMX2, RABL3, GOLGA3, IFIT5, RPL28, ATP5F1C, LARP4, ARHGAP1, PBXIP1, IGBP1, TTC3, SNRPE, CSDE1, ZYX, ACTG1, ARL6IP5, KEAP1, NPLOC4, ABCD3, TTK, RPL22, ZNF512, NOTCH2, RPS16, FKBP4, ZC3HAV1, USP14, MYO6, MARCKSL1, MAP4, AAMDC, PIK3C2B, ZC3H7A, SEC62, ATP1A1, GNL3L, VCPIP1, IRS4, RCC2, ITGB6, TMEM109, NUMBL, ATAD1, TAB2, PCNP, PPIG, PC, RIF1, SMAD3, CEP85, HK2, CBR1, NAV1, KNL1, PI4KB, ENO1, RABGAP1, RAB29, LSG1, DDX27, SLC38A2, GAB1, RPS3A, RPS26, ALDOA, PRPF6, PCBP1, RAB3GAP2, LUC7L2, MIA3, EIF2AK3, HEATR3, RAB6A, ATP5F1A, LRRC59, UACA, SLC25A5, WWOX, GAK, CLCC1, GOLPH3, PTPN23, RPS2, PREB, CORO1B, NONO, MXRA7, TTC28, EPB41L3, APC, ARGLU1, HLCS, H1-2, DAXX, SLC6A15, NISCH, CRYBG3, MCCC2, ABCF3, DDX3X, TIMM50, EIF5A, ESPL1, PDAP1, LDHA, YWHAQ, LARS1, LUC7L3, VAPB, CHERP, AGK, HBS1L, SLC25A46, RANGAP1, SNRNP200, RAB23, VDAC2, RPL4, EIF5, DCD, NCAPG2, OCRL, BOP1, CBL, ATG2B, GPAM, ERAL1, NDUFA8, NOL9, NEK4, PLD6, RPL7, ACBD3, ANKLE2, H1-10, FNDC3A, YWHAE, NUP214, RDX, DDX24, MRPS12, TTF2, TUBB4B, SLC19A1, HACD3, ARFIP1, KIF11, OSBPL9, RPS3, RPS29, PHLDB2, PIK3C2A, SPOUT1, N4BP1, USP32, SYNE2, ATP5F1B, INF2, RICTOR, PRUNE1, RPS14, FAM135A, SLC38A1, GOLGA4, UBTF, SRPRB, ESF1, SLC26A6, HSPD1, PALD1, MFF, TDRKH, COIL, SUGT1, TIPRL, RPL17, SEPTIN9, HUWE1, DTWD2, ERBIN, RPL34, CTPS1, PTPN13, RPL6, ERCC6L, ADD3, RAB3GAP1, TSC2, AGFG1, DNAJC7, SYNJ1, FHL1, NHLRC2, MIEF1
Column: elife-45916-supp3.xlsx-Rab2_SN-Gene_NAME

Genes (901): FAM135A, TMPO, ALDOA, CKB, IRAK1, TRIP11, HK1, TRIM4, ATPAF1, SAP30BP, MYO5A, CTTN, WARS1, SNX1, RPL26L1, NOM1, EPB41, PPFIBP1, GOLGB1, NOP56, GPN1, SLC33A1, ACBD5, CCDC43, CDK5RAP2, USP14, VPS45, USP15, NUP214, ANK3, LRRC40, FHIP1A, RBFA, ESYT2, ARF1, APBB1, RPL27A, MCCC1, TCOF1, RPL36, EIF3G, RPS12, ESYT1, SLC25A6, PPIA, ATP1A1, ARFGAP1, EXOC4, HELLS, IMPDH2, RPL8, VPS16, UTRN, VDAC1, C9orf72, RAB1A, CCT5, TBL2, SH3D19, SPAG5, SF3B1, GGA3, MAP1B, RPL32, SHMT2, CSE1L, DSG2, TSC1, PALD1, ABCC5, RAB11FIP1, CYB5A, CEP250, RABL6, SLC12A2, FTSJ3, HACD3, KIF14, CHD6, ELP4, CHMP2B, MTARC1, NOP16, EEA1, GART, HDAC5, OSBPL3, ARFGAP3, VRK2, SMG7, SRP72, DHX9, SH3GL1, ERCC6L, DSP, AHSA1, HSPA4, RAB3GAP2, PIK3C2B, ALMS1, AMOT, SF1, VCP, USP32, VPS13B, WDR91, EP400, FASN, TBC1D15, PIK3R4, TTC1, CCT8, TTC3, SYAP1, GOLGA2, RPL21, RANBP1, SNAP29, HSPE1, PHGDH, SLC25A5, PDLIM5, MICU2, EIF4G1, CPSF3, RPS27A, PRPF6, TTK, WDR3, DLD, SLC25A46, RPS3, VPS8, UACA, SEC16A, RAB5A, MTX2, FUNDC2, BECN1, MAOA, TMEM87A, XRCC6, USO1, MTMR1, RPL13, PRDX6, SEC24A, ABCF3, AIFM1, CEP170, MRE11, EXOC3, COG3, TSC2, RPL12, MTARC2, LRRC59, ACACB, FNDC3A, HSPA9, TACC1, C2CD5, CBL, GOLGA5, C11orf98, RTN4, NUP153, PRKDC, CFL1, BNIP3L, GAK, CYLD, G3BP1, DENND4C, VEZT, PTPN14, PARP1, ARMCX3, MYO6, GOLGA4, EIF4ENIF1, SNX4, FBXL4, DHX15, TAOK2, C1orf35, WDR7, WDR41, EIF4B, STAT3, RPL36AL, NOP58, PIK3C2A, VPS13C, ACAT1, NUMBL, XPO5, JPH1, STRAP, NSDHL, CHML, RBSN, CLINT1, HLCS, RPL6, CNP, ITGB1, MAVS, ERC1, ADD3, RPL37, ASPH, GIGYF2, EXD2, EIF5, CKAP4, PPFIA1, EI24, ATP5PO, TRIM28, PGRMC1, TECPR2, ATP5F1B, C1QBP, NISCH, PDAP1, MYO9B, CDC42BPA, TRIO, EPS15L1, STX5, GCC2, PKM, INPP5F, EPB41L3, SNRPE, RAB6A, SSR1, RPL11, TUBB, RPS23, RPS16, ANKFY1, CFAP36, EPB41L2, CSDE1, RPS3A, TRIM9, HSP90AB1, PDLIM1, MRPS12, PDCD5, NUCLEOLIN, RPS8, KTN1, CORO1B, MRTFB, RPSA, ATAD3A, PHLDB3, GNL3, SEC61B, YTHDC2, HK2, RPL18, TUFM, ROCK2, UBAP2L, C1orf198, DHCR7, PHLDB2, ANKRD17, ELAC2, WASHC2A, PRDX1, RAB7A, MYO19, PRKAR2A, DDX3X, CIP2A, SLC12A7, RPL4, CLCC1, AFG3L2, FAM114A2, LUC7L3, RPS9, MIEF1, ITGB6, RNF213, FKBP4, OSBPL9, CC2D1A, DIAPH1, PTRH2, DBN1, EPHA2, CKAP5, GAB1, HOOK1, DLGAP5, ROCK1, NOL9, CEP78, SLITRK5, TRAP1, AGAP1, ETFA, LBR, TMX1, PCBP2, AVL9, APPL1, DDX24, PHF6, ARL1, RAB11FIP5, CALCOCO1, RPL24, GDAP1, ARL3, NACA, MYCBP2, FERMT2, LDHB, MED1, ANKS1A, TANGO6, MAGED1, RAB10, RRP12, PRKD3, SGO2, RRBP1, FMNL3, NTPCR, NKAPD1, SLC4A7, NAP1L4, PLEKHG4, MTFR1, TOMM70, YWHAE, MDN1, SRRM2, PGRMC2, H1-0, NME2, NSFL1C, MYO1E, VAMP3, TCP1, CISD1, SMCR8, OCIAD1, XPOT, DAXX, NUDC, GAPVD1, PEX19, RAI14, RANBP3, AP2B1, LIMD1, HSPA4L, MTFR2, PDIA3, EPS15, PNPLA6, CRK, PIKFYVE, DYNC2I2, GEMIN5, ESPL1, RPL10, ABCD3, CBARP, CD99, ST13, PFAS, TIPRL, PTPN13, NECTIN2, EMD, H1-4, RPL23, SRPRA, DPYSL4, MYBBP1A, SRCAP, PRXL2A, GPAM, TDRKH, NEK4, IBTK, EHBP1, SUGT1, POLD1, ATP5F1C, NAT10, MTHFD1L, TXNL1, RAB11B, CCDC47, BUB1B, DDX17, ARPIN, DDX54, RAPH1, DNMBP, AGK, COPG1, XIAP, RPL23A, NPM1, UTP20, PDXDC1, PAICS, COXFA4, FAF2, STK38, NEK9, EEF1G, PRPF40A, SRP9, DYNC2I1, CCT4, HSPA8, MIF, FLNB, SPICE1, INPP4A, EIF4H, MCL1, ZNF598, PDIA4, KNOP1, DDX18, CENPE, PTPN1, EPB41L5, RABEP2, TUBB4B, RAB33B, ALDH1B1, N4BP1, VDAC2, ARHGAP23, PC, RPS14, SDAD1, KPNB1, TEX2, HNRNPU, SLC6A8, RPS27, ACBD3, KIAA0319L, STIP1, BRAP, SMC1A, UBE2J1, TPI1, SMAP2, SAR1B, RPS26, SND1, RPS15A, CDK5RAP3, RPS10, PABPC1, PEX1, MFF, TRAK1, SCYL1, INPP5B, H3C1, CALD1, SSRP1, AGFG1, YEATS2, UBA1, NME1, FEM1B, PICALM, TUBA1B, ATP5F1A, USP10, PRKCH, KIF1C, PRKCD, ATXN2L, PCCA, PPIG, MAPRE2, TFRC, LMAN1, IGF2R, VIM, MAP4K4, PFN1, COPA, SLC7A5, KIF16B, WDR11, RPL34, ACACA, SCFD1, RRP1, RPS13, HSPA5, TAB2, DLG1, XRN1, RAB21, CEP350, RDX, LYPLA2, PDZD8, VPS33A, PRRC2C, BLTP3B, PI4KA, PA2G4, DHX29, LYAR, ALDH3A2, INPPL1, GNL3L, RANGAP1, SLIT2, PLIN3, ABCF1, AGAP3, CHD4, RPL22, ACSL4, CD2AP, GAPDH, RABGEF1, HSP90AA1, MARCKSL1, CIAPIN1, CANX, CACYBP, ANXA2, NBR1, CEP135, RPLP2, RANBP2, TOMM22, RPS20, PLEKHA1, DVL2, LNPEP, SLC30A1, ARHGAP1, RPS24, PDIA6, KIF7, HAUS6, CTPS1, VCPIP1, SGPL1, SLC25A3, WIPI2, PEX11B, MYO10, MUC19, GRIPAP1, PLA2G4A, MIGA1, YWHAQ, RABGAP1, TEX264, RPL27, RPS29, IRS4, RPS19, RAN, ACTG1, UVRAG, TPR, IQSEC1, LARP4, TBR1, AURKAIP1, SRRM1, RPL3, EFHD2, ACSL3, TANC2, LDHA, EZR, DDX27, SERBP1, CENPF, EGLN1, IFIT5, PHF8, TOR1AIP1, SCYL2, LARP1, SNAP47, TECR, SON, BCAP31, DOCK7, OSBPL6, CWF19L2, TOMM20, EIF3C, RPL29, PDCL, AKAP1, SYNJ2, UPF1, RPS4X, TUBA1A, IARS2, NUCKS1, CYB5B, RAB3GAP1, TPD52L2, UBAP2, CHMP5, TAGLN2, VPS54, CNN3, HELZ, GCN1, DVL3, USP30, LONP1, BCL2L13, PEX3, AFDN, CHMP7, SLC3A2, MDH2, ACLY, TYK2, RHOT2, CYB5R3, IPO5, PPIB, SPAG9, TBC1D2B, LRBA, SEC23IP, SURF6, PDE4DIP, RPS11, EEF1B2, FAU, CISD2, ATG2B, ENO1, VPS13A, CEP55, ZBTB33, AASDHPPT, NUMB, RPL14, CYB5R1, PTPN11, THOC2, MACF1, SWAP70, HSP90B1, AKAP9, RPS18, AUP1, PRPF8, RPS6KC1, ACOT1, LRRC57, OSBPL8, ZMYM1, PRAF2, NAA50, NUDT5, DVL1, HSPH1, TMF1, NRDE2, BNIP3, RPS6, RAB29, SCRIB, METTL13, H2AC14, NPLOC4, KIF5B, CDC37, TIMMDC1, SPDL1, MTDH, AP3D1, IGF2BP1, GPATCH4, TBC1D9B, PLD6, PCBP1, PKN2, DNM1L, CCT3, CRKL, EEF2, PRDX2, NCAPD3, STIM1, MARCKS, PSMD4, SLC30A9, FLNC, CDK12, SLC1A5, MTMR6, CPT1A, TBC1D10B, ARL6IP5, DMD, CXADR, VPS11, PEX14, DEK, PES1, RPS7, HCFC1, LUC7L2, RABL3, PDLIM7, HMGB1, RUBCN, YKT6, PPP1R21, ZC3HAV1, SYNE2, RAP2C, HSPA1B, SPART, ARHGAP35, BCR, RAD50, ARFIP1, DDX39A, H1-10, PTPN23, RNASEL, LETM1, APPL2, SLC6A15, CHD8, TOP1, HDLBP, SNX9, RPL7A, FKBP8, DHX16, VCL, AHNAK, RALBP1, HTT, RPL19, RPLP0, OCRL, SRP68, PLS3, IPO9, STEEP1, RRP1B, NDUFA8, PIK3C3, RUFY1, RARS1, UNC45A, VPS18, RPL17, OSBPL11, AKAP17A, RNF123, SLC25A1, HSPA6, GTPBP4, RABEP1, TMEM109, SH3PXD2B, PRSS3, MTHFD1, RPAP3, AP3B1, SLC38A1, RPL28, MTX3, BBX, RPL35, DOCK1, ATP2B1, SEPTIN7, PTK2, PPP6R3, NUP155, DIAPH3, PRPS1, LUZP1, HSPD1, STMN1, ADD1, AAMDC, VAPB, WWOX, DST, HSD17B10, CCT2, PRDX3, PAM16, RIOK1, SEC62, ANKHD1, RPS25, AMER1, TJP2, UBXN4, EIF5B, FANCD2, NCK1, ARHGAP21, RUVBL1, GORASP2, COPG2, PHB2, MYH9, ATP2A2, TTF1, ASNS, VANGL1, RAPGEF6, RPL36A, MAP4, PRDX4, IPO7, CKMT1A, EIF4G2, LRPPRC, RPL26, AKAP12, STMN2, UNC5B, POLA1, RPL7, PEX13, FRG1, H1-5, RELCH, UNC13B, ELOA, ASCC3, CHMP4B, RPL38, TMA16, ARMC10, TTC28, LEMD3, NRBF2, STBD1, FHIP1B, RPS5, RACK1, RPS2, HNRNPK, XPO1, SEMA4C, FLNA, ARCN1, FHOD1, NOC3L, PCNT, MAP7D3, VPS13D, UBE4A, CPD, H4C1, RPS27L, BSG, UBE2M, AGTPBP1, TLN1, BAX, FAM91A1, RPL31, HBS1L, PREB, EIF4A1, SLK, CTNND1, TMEM135, OGT, RPL37A, HNRNPD, SYNJ1
Column: elife-45916-supp3.xlsx-Rab5_QL-Gene_NAME

Paper: PMC6639074 (part 1 of 7)
